Source: Rummagene, which extracts columns of genes from supplementary tables. Genes are given as human symbols even where the study used another organism, and not in the table's order.

Genes (8): TNFRSF9, MUC1, ERBB2, CTLA4, PDCD1, ERBB3, CD47, CD40
Column: 432_2024_Article_5740.nxml-Table_6-Gene1

Genes (39): CD3E, ICOS, CD96, CLDN1, ERBB2, IL15, IL2RA, EPCAM, FAS, PTK7, DLL4, CD247, AREG, CTLA4, CD27, CD276, ADAM17, MET, CD38, CHI3L1, CD7, MS4A1, ITGA4, TIGIT, EGFR, CD28, CD47, KDR, CLDN3, LAG3, CD24, CD274, EDNRA, CD40LG, CEACAM5, PDCD1, CD40, ERBB3, CD79B
Column: 432_2024_5740_MOESM5_ESM.xlsx-Sheet1-Supplementary_table_3-top100_target_pair

Genes (40): IL6, HAVCR2, TNFRSF18, TACSTD2, CD96, MSLN, TGFB1, IL2RG, MUC1, TNFRSF9, TNFRSF10B, IL18, CSF1, MET, CTLA4, CD274, IL15, TNFSF13B, HBEGF, TIGIT, CDH3, CLDN1, VEGFA, ICOS, EGFR, TPBG, FCGR2B, LGALS3BP, TNFRSF13B, FCGR1A, TSPAN8, SDC1, ERBB3, LAMP1, CD4, LAG3, ERBB2, CLDN3, CD276, PDCD1
Column: 432_2024_5740_MOESM5_ESM.xlsx-Sheet1-Unnamed_1

Paper: PMC11076393
